Gene lists read by software from the paper's tables and supplementary files (Rummagene). Names were converted to human gene symbols, whatever the organism studied; row order is not kept.

Genes (20): ADH1B ADO AKAP3 ARL3 ATRNL1 CDC27 EEFSEC GPRIN1 GXYLT1 KCNH7 LRRN1 NOSTRIN PGAP6 PIGG PIGZ PXDN SORBS1 SPMIP4 TTI2 XKR3
Column: iovs-60-14-03_s02.xlsx-Variants-FilterChain-ZA184_S6-Unnamed_36; iovs-60-14-03_s02.xlsx-Variants-FilterChain-ZA184_S6-Unnamed_37
Caption: ethnically matched chromosomes, and is predicted to be pathogenic by various in silico algorithms (**Supplementary Table S3**)  Click here for additional data file

Genes (20): ADH1B ADO AKAP3 ARL3 ATRNL1 CDC27 EEFSEC GPRIN1 GXYLT1 KCNH7 NOSTRIN PGAP6 PIGG PIGZ PXDN RBM20 SORBS1 SPMIP4 TTI2 XKR3
Column: iovs-60-14-03_s02.xlsx-Variants-FilterChain-ZA184_S6-Unnamed_51
Caption: ethnically matched chromosomes, and is predicted to be pathogenic by various in silico algorithms (**Supplementary Table S3**)  Click here for additional data file

Genes (21): ADH1B ADO AKAP3 ARL3 ATRNL1 CDC27 EEFSEC GPRIN1 GXYLT1 KCNH7 LRRN1 NOSTRIN PGAP6 PIGG PIGZ PXDN RBM20 SORBS1 SPMIP4 TTI2 XKR3
Column: iovs-60-14-03_s02.xlsx-Variants-FilterChain-ZA184_S6-Unnamed_83; iovs-60-14-03_s02.xlsx-Variants-FilterChain-ZA184_S6-Unnamed_211
Caption: ethnically matched chromosomes, and is predicted to be pathogenic by various in silico algorithms (**Supplementary Table S3**)  Click here for additional data file

Genes (21): ARL3 CDC27 CTBP2 CTDSP2 FAM180B FHIP2A FOXO3 GXYLT1 HACL2 HES4 INCENP KLF17 MYRF PABPC3 PLCH2 PRSS3 RAVER1 SSC5D ZNF385C ZNF717 ZP3
Column: iovs-60-14-03_s02.xlsx-Variants-FilterChain-ZA184_S6-Unnamed_149
Caption: ethnically matched chromosomes, and is predicted to be pathogenic by various in silico algorithms (**Supplementary Table S3**)  Click here for additional data file

Genes (17): ADH1B ARL3 ATRNL1 CDC27 EEFSEC GPRIN1 GXYLT1 KCNH7 PGAP6 PIGG PIGZ PXDN RBM20 SORBS1 SPMIP4 TTI2 XKR3
Column: iovs-60-14-03_s02.xlsx-Variants-FilterChain-ZA184_S6-Unnamed_192
Caption: ethnically matched chromosomes, and is predicted to be pathogenic by various in silico algorithms (**Supplementary Table S3**)  Click here for additional data file

Genes (12): ADO ARL3 EEFSEC GPRIN1 KCNH7 LRRN1 PGAP6 PIGZ PXDN RBM20 SPMIP4 XKR3
Column: iovs-60-14-03_s02.xlsx-Variants-FilterChain-ZA184_S6-Unnamed_220
Caption: ethnically matched chromosomes, and is predicted to be pathogenic by various in silico algorithms (**Supplementary Table S3**)  Click here for additional data file

Paper: PMC6944245
